Paper: PMC11594202
Gene lists read by software from the paper's tables and supplementary files (Rummagene). Names were converted to human gene symbols, whatever the organism studied; row order is not kept.

Column: ijms-25-12036.nxml-Table_1-Transporter
Genes (5): SLC10A1 SLC22A7 SLCO2B1 SLCO1B1 SLCO1B3
